Source: Rummagene, which extracts columns of genes from supplementary tables. Genes are given as human symbols even where the study used another organism, and not in the table's order.

Genes (2163): A2M ABCA7 ABCA8 ABCB1 ABCB10 ABCC3 ABHD17C ABHD3 ABHD4 ABL2 ABRACL ACAP2 ACBD3 ACOT7 ACP5 ACSL4 ACSS2 ACTB ACTG2 ACTR2 ACVR2B ADAM12 ADAM15 ADAM17 ADAMDEC1 ADAMTS16 ADAMTS18 ADAMTS2 ADAMTS3 ADAMTS6 ADAMTS9 ADAMTSL1 ADAMTSL2 ADCY1 ADCY4 ADGRG1 ADGRG5 ADGRL2 ADH1B ADH6 ADI1 ADIRF ADM5 ADPRH ADTRP AEBP2 AGAP5 AGER AGO4 AGPS AGR2 AGR3 AGRN AGT AGTPBP1 AHCTF1 AHCYL1 AHR AHRR AIF1 AIMP1 AKAP11 AKAP7 AKR1B1 AKR7A3 AKT3 ALDH1A2 ALOX15B ALPK3 AMN AMT ANAPC16 ANGEL1 ANGPTL2 ANGPTL4 ANKRD26 ANKRD28 ANKRD34A ANKRD36 ANKRD65 ANKRD9 ANO5 ANO6 ANO9 ANXA2 AOC1 AP2B1 AP3B1 AP4S1 APBA1 APBB2 APC APLNR APOBEC3B APOBR APOC1 APOE AQP1 AQP9 ARAP2 AREG ARFGEF1 ARFGEF2 ARFGEF3 ARHGAP10 ARHGAP17 ARHGAP19 ARHGAP21 ARHGAP22 ARHGAP23 ARHGAP28 ARHGAP29 ARHGAP4 ARHGAP42 ARHGAP45 ARHGEF15 ARHGEF16 ARHGEF28 ARL10 ARL15 ARL4A ARPC5 ARRDC3 ARSI ASIP ASPH ASPHD1 ASPN ASS1 ASXL2 ATG14 ATL3 ATM ATOSB ATOX1 ATP10B ATP11C ATP13A3 ATP13A4 ATP1B1 ATP1B3 ATP2A2 ATP2A3 ATP2B4 ATP5F1E ATP5MC2 ATP5ME ATP5MF ATP5MJ ATP5MK ATP6V1A ATP8B1 ATP8B3 ATP9B ATR ATXN2 ATXN7L1 AUNIP AURKB AVEN AVL9 AXDND1 AZGP1 B2M B3GALT5 B3GNT3 B4GALT1 BACH1 BAIAP2L2 BAK1 BASP1 BATF3 BAZ1A BAZ2B BBS1 BBS12 BCAM BCAR3 BCAT1 BCL6B BCL7A BCL9L BCOR BDH1 BDKRB1 BDKRB2 BDP1 BEX3 BGN BHLHE41 BICD1 BICD2 BICDL2 BIK BIRC6 BLTP1 BMAL2 BMP1 BMP4 BMP8B BMPR2 BNC2 BOD1L1 BOK BPGM BPNT2 BPTF BRD10 BRK1 BROX BSG BST2 BTBD3 BTBD6 BTF3 BTG1 BTG2 BTNL3 BTRC C11orf86 C12orf60 C19orf33 C1GALT1 C1QB C1QTNF12 C1QTNF6 C1S C1orf54 C22orf15 C2CD2 C2CD4A C2CD4B C3 C3AR1 C3orf18 C3orf70 C4BPB C5orf22 CA12 CA4 CACNB3 CADPS2 CALCRL CALM1 CALU CAMSAP2 CANX CAPG CAPRIN2 CAPZA1 CARD16 CARMIL1 CARNMT1 CASKIN2 CASP5 CAST CASTOR2 CATSPERZ CAV1 CAV2 CAVIN2 CAVIN3 CBLC CBR1 CBX5 CBX6 CCAR1 CCDC102B CCDC134 CCDC152 CCDC167 CCDC180 CCDC3 CCDC6 CCL11 CCL13 CCL17 CCL18 CCL2 CCL23 CCL26 CCL28 CCL5 CCL7 CCL8 CCM2L CCN1 CCN2 CCN4 CCNB2 CCNJ CCNL1 CCNT1 CCNYL1 CCRL2 CD101 CD109 CD1C CD200 CD27 CD274 CD276 CD320 CD36 CD46 CD55 CD74 CD79A CD81 CD9 CD93 CD96 CD99 CDA CDC20 CDC42BPA CDC42BPB CDC42EP5 CDC5L CDCA2 CDH13 CDH17 CDH24 CDH6 CDHR2 CDHR5 CDIPT CDK12 CDK13 CDK2AP1 CDKN3 CDS1 CDT1 CDV3 CDX1 CDX2 CDYL2 CEACAM1 CEACAM5 CEACAM6 CEACAM7 CEBPD CEMIP CEMIP2 CENPB CENPM CENPU CEP164 CEP170 CEP350 CEP85 CFAP221 CFAP418 CFAP43 CFAP53 CFAP70 CFAP97 CFD CFH CHD3 CHD4 CHD8 CHD9 CHEK1 CHI3L1 CHI3L2 CHM CHN1 CHP1 CHP2 CHRDL2 CHRNA10 CHURC1 CIITA CIRBP CISD3 CKB CKMT1A CKMT1B CLCA1 CLCA4 CLDN10 CLDN15 CLDN3 CLDN4 CLDN5 CLDN7 CLEC14A CLEC2B CLEC3B CLINT1 CLOCK CLPTM1L CLPX CLRN3 CLTC CLU CMKLR1 CMYA5 CNBP CNKSR1 CNN1 CNNM1 CNTN3 CNTNAP3B COCH COL12A1 COL13A1 COL14A1 COL15A1 COL18A1 COL1A1 COL1A2 COL24A1 COL27A1 COL3A1 COL4A1 COL4A2 COL5A2 COL5A3 COL6A3 COL7A1 COL8A1 COLGALT1 COPS9 COX4I1 COX4I2 COX6A1 COX6B1 COX7B COXFA4L2 COXFA4L3 CPD CPE CPEB4 CPLX1 CPNE3 CPNE5 CPSF2 CPXM1 CPXM2 CRB3 CREB1 CREG1 CRIP1 CRISPLD1 CRY1 CRYAB CRYBG3 CSF1R CSF2RB CSF3 CSGALNACT1 CSNK2A2 CSNK2B CSRP1 CTDP1 CTHRC1 CTNNB1 CTNND1 CTSC CTSD CTSH CTSS CTSZ CTTN CTTNBP2NL CUL4B CUX1 CXCL1 CXCL12 CXCL13 CXCL14 CXCL3 CXCL5 CXCL6 CXCL8 CXCL9 CXCR4 CXCR5 CYB561D1 CYB5R3 CYBA CYBB CYGB CYP11A1 CYP26B1 CYP4V2 CYTIP DAAM1 DAB1 DACT2 DAPP1 DBN1 DCBLD1 DCHS1 DCLK1 DCN DDIT4 DDX10 DDX17 DDX3Y DDX60 DEFA5 DEFA6 DENND11 DENND2D DEPDC4 DERL3 DES DGKH DHFR DHRS7 DHRS9 DHX15 DIAPH2 DIO2 DIPK1A DIPK1B DISC1 DKK1 DKK3 DLC1 DLGAP4 DMBT1 DMKN DNA2 DNAJA4 DNAJC10 DNAJC21 DNAJC3 DNASE1L1 DOCK6 DOCK7 DOK2 DPF3 DPM3 DPYSL3 DSCAML1 DSE DSG2 DSP DTX3L DUOX1 DUOX2 DUOXA2 DUS1L DUSP1 DUSP18 DUSP19 DYNC1H1 DYNLT4 DYRK1B DYSF EAF1 EBF3 EBF4 ECSCR ECT2 EDIL3 EEF1A1 EFHD2 EFNB1 EFNB2 EGFL6 EGR1 EHBP1L1 EHD2 EIF1 EIF1AY EIF3A EIF3F EIF3J EIF4A2 EIF4B EIF5A2 ELF3 ELK3 ELK4 ELL2 ELMO3 ELOB ELOVL1 ELOVL7 EMC4 EME2 EMP2 ENG ENPP2 ENTPD1 ENTPD4 ENTPD8 EOGT EP300 EPB41 EPB41L1 EPB41L4A EPCAM EPHA7 EPHX1 EPS8L1 EPS8L2 ERBB3 ERBIN ERC1 ERF ERFE ERMP1 ERN2 ESPN ESRP1 ESRP2 ETS1 ETV4 EVC EXO5 EXOC1 EXOC5 EZR F11R F2R F2RL2 FAAH2 FABP1 FABP3 FABP4 FABP5 FAM107A FAM110B FAM120A FAM161A FAM167B FAM171A1 FAM171B FAM185A FAM199X FAM20C FAM3B FAM3D FAM78A FAP FAR1 FAR2 FARP1 FASLG FBLN5 FBN1 FBRSL1 FBXL19 FBXL2 FBXO31 FCAR FCER1G FCGBP FCGR3A FCHO2 FCMR FCN3 FCRL5 FDCSP FEM1A FERMT1 FERMT3 FGF7 FGFR1 FHIP1B FHIP2A FHL2 FHOD3 FILIP1 FILIP1L FIRRM FKBP10 FKBP11 FKBP1A FKBP2 FKBP8 FLNA FLNB FLVCR1 FMNL3 FNBP4 FNDC11 FNDC3A FNDC3B FOCAD FOLH1 FOS FOSB FOXA1 FOXA3 FOXN3 FRMD4B FRYL FRZB FSCN1 FSD1 FSTL1 FTH1 FUCA2 FUT1 FXYD3 FXYD6 FYTTD1 FZD5 FZD8 G3BP2 GABPA GABRA2 GABRE GADD45B GAK GAL GALC GALE GALNT1 GALNT10 GALNT17 GALNT5 GALNT7 GALNT9 GAS1 GAS6 GASK1B GBP3 GBP4 GBP7 GCNT1 GCNT3 GDA GDPD1 GFPT2 GGT5 GGT6 GIGYF1 GIPC2 GIT1 GJA4 GJA5 GJC1 GLIS3 GLMN GLUL GMFG GNA12 GNA13 GNAI2 GNAQ GNAS GNB1 GNG11 GNPTAB GOLGA8A GOLGB1 GOLM1 GPA33 GPC3 GPR132 GPR15LG GPR171 GPR176 GPR63 GPR68 GPRC5A GPRC5B GPRIN3 GPSM2 GPT GPT2 GPX2 GPX3 GPX7 GPX8 GRAMD4 GREB1L GREM1 GRK2 GSAP GSC GSDMC GSG1 GSN GSTM3 GSTM5 GSTT1 GTF2A1 GUCA2A GUCA2B GUCY1A1 GUCY1B1 GXYLT2 GZMA H1-1 H1-2 H1-3 H1-4 H1-5 H2AC14 H2AC15 H2AC16 H2AC20 H2BC21 H2BC9 H3-3B H4C3 H4C5 HAAO HAPLN1 HAS1 HAS2 HASPIN HBB HBD HCK HCLS1 HCST HDAC7 HEATR3 HEBP1 HECW1 HECW2 HEG1 HELLS HERC4 HES1 HES2 HGD HGF HHEX HHLA2 HID1 HIF1A HINT1 HIVEP1 HIVEP2 HK1 HK2 HKDC1 HLA-A HLA-B HLA-C HLA-DMB HLA-DPA1 HLA-DRA HLA-DRB1 HLA-DRB5 HLA-E HMCN2 HMGA1 HMGCS2 HMOX1 HNF4A HNRNPA1 HNRNPH1 HOOK3 HOPX HOXB13 HOXB8 HOXD10 HP1BP3 HPGD HPS6 HPX HRH1 HSD11B1 HSP90AA1 HSP90AB1 HSP90B1 HSPA1A HSPA4 HSPA6 HSPD1 HSPE1 HSPG2 HSPH1 HTR1D HTR4 HTRA1 ICOS ICOSLG ID2 ID3 IDO1 IER2 IER3 IER5L IFI27 IFITM1 IFITM2 IFITM3 IFNLR1 IFT54 IGFBP4 IGFBP5 IGFBP7 IGFBPL1 IGLL5 IGSF3 IGSF6 IHH IKBKE IKZF1 IKZF2 IL10RA IL11 IL13RA2 IL18 IL18BP IL1B IL1RN IL24 IL26 IL27RA IL2RG IL32 IL33 IL4R IL6 IL7R ILDR2 INHBA INSL3 INSR IPO7 IPO8 IPPK IQGAP1 IQGAP2 IQSEC2 IRGQ ISCU ISG20 ISYNA1 ITCH ITGA1 ITGA2 ITGA5 ITGA6 ITGA8 ITGAV ITGB2 ITGB3BP ITGB4 ITGBL1 ITLN1 ITM2B ITM2C ITPR3 ITPRID2 ITPRIPL2 JAG2 JAK1 JAK2 JDP2 JPT1 JUN JUNB JUND KANSL1L KATNIP KBTBD3 KBTBD6 KCNAB1 KCNE4 KCNE5 KCNH3 KCNJ8 KCNK1 KCNK12 KCNK5 KCNN3 KCNN4 KCNQ3 KDM3A KDR KIAA1217 KIAA1549 KIF13B KIF1B KIF1C KIF2C KIFAP3 KIFC2 KISS1R KITLG KL KLF13 KLF3 KLF4 KLF5 KLF8 KLHDC1 KLHL10 KLHL17 KLHL2 KLHL32 KLHL5 KLK1 KLRC2 KLRD1 KNL1 KNOP1 KPNA4 KPNB1 KRT18 KRT19 KRT20 KRT8 KYNU LAD1 LAMB1 LAMC2 LAPTM4A LARGE2 LARP1 LBH LCN2 LCP1 LCP2 LDLR LDLRAD3 LEF1 LEFTY1 LETM1 LETM2 LFNG LGALS3 LGALS3BP LGALS4 LGI2 LGMN LHX6 LIG4 LILRA5 LILRB2 LMNA LMNB2 LMO2 LMO7 LNX2 LONRF3 LOXL2 LPCAT2 LPGAT1 LPIN3 LRFN5 LRIG1 LRP4 LRP6 LRRC17 LRRC26 LRRC36 LRRC4 LRRC73 LRRC75A LRRK1 LRRN3 LRRTM2 LSM11 LSM14B LSM5 LSP1 LTBP1 LTBP4 LTF LUC7L3 LUM LY6E LY96 LYL1 LYN LYNX1 LYPD8 LYST LYVE1 LYZ MACF1 MADCAM1 MAG MAL2 MAML2 MAML3 MAP1B MAP1LC3A MAP3K13 MAP3K21 MAP3K7CL MAP4 MAP4K4 MAP7D2 MAPKAPK2 MARCKS MARK1 MARVELD2 MASP1 MATN2 MBD2 MBD5 MBNL2 MBNL3 MBOAT2 MBOAT7 MBP MCAM MCEMP1 MCFD2 MCM9 MCRIP1 MCTP1 MCTS1 MDC1 MDFIC MDK MDM4 ME1 MED13 MEDAG MEF2A MEF2C MEF2D MELK MEOX1 MESP1 MET METAP2 METRNL MFAP3L MFAP4 MFGE8 MFHAS1 MFSD2A MGLL MGP MGST1 MIA3 MIB1 MICAL2 MICALL2 MIGA1 MISP MLEC MLPH MME MMP1 MMP10 MMP15 MMP2 MMP3 MMP9 MMRN1 MNMIP1 MOB1A MORN4 MOV10L1 MPEG1 MPRIP MPZ MRPL32 MRPL52 MRPL9 MRPS24 MS4A12 MS4A6A MSL1 MT-ATP6 MT-ATP8 MT-CO2 MT-CO3 MT-ND2 MT-ND3 MT-ND4 MT-ND4L MT-ND5 MT-ND6 MT1F MT1M MTA2 MTCH1 MTCH2 MTDH MTHFD2 MTPAP MTPN MTR MUC1 MUC12 MUC13 MUC2 MUC4 MUC5B MUTYH MXRA8 MYB MYBL1 MYC MYCBP2 MYCN MYD88 MYEOV MYH10 MYH14 MYL12A MYL6 MYL9 MYO1A MYO5A MYO7B MYO9B MYOF MYORG MYRIP MZB1 N4BP2L2 NAA30 NAA38 NAIP NAMPT NATD1 NAV2 NBEAL1 NBEAL2 NBPF9 NBR1 NCAM2 NCBP1 NCKAP1 NCKAP1L NCOA3 NCR3LG1 NCS1 NDN NDST1 NDUFA1 NDUFA3 NDUFB1 NDUFB2 NDUFS6 NEDD1 NEK3 NELFB NELL1 NFAT5 NFATC2 NFATC3 NFKBIA NHERF2 NHSL2 NICOL1 NID1 NID2 NIPAL1 NIPAL3 NKTR NKX3-2 NLRC5 NLRP3 NME4 NOS2 NOTCH1 NOTCH4 NOVA2 NOX4 NOXO1 NPC2 NPHP3 NPIPB5 NR1D2 NR5A2 NRARP NRAS NRCAM NRGN NRK NSA2 NSD1 NSG1 NSUN6 NT5C NT5E NTAN1 NUFIP2 NUP155 NUP58 NUPR1 NVL NXPE2 OAS3 OCLN ODAD2 OGA OGDH OGT OLFM4 OLFML2B OLR1 OPCML OPTN OS9 OSBP2 OSBPL11 OSBPL3 OSR2 OTULIN OVOL2 OXT P2RY2 P2RY6 P3H2 PAFAH1B1 PALM2AKAP2 PALMD PAM16 PAPPA PAPSS2 PAQR4 PARD6B PARM1 PARP14 PARPBP PAXIP1 PC PCBP3 PCDH17 PCDHB15 PCDHGA10 PCDHGB7 PCDHGC3 PCMTD1 PCNT PCSK6 PDCD4 PDCD6IP PDE4D PDGFRB PDK1 PDK4 PDP2 PDPN PDZK1IP1 PELP1 PER3 PERP PET100 PF4 PFDN4 PFDN5 PFKFB4 PFN1 PGAP6 PGK1 PGLYRP2 PGM2L1 PHACTR2 PHACTR4 PHF2 PHF3 PHGR1 PHLPP1 PHPT1 PI15 PI16 PI3 PIAS2 PIERCE1 PIERCE2 PIEZO2 PIGR PIK3C2A PIK3R3 PIM2 PIP4K2A PIWIL1 PJA2 PKHD1L1 PKIG PKP3 PLA2G10 PLA2G2A PLA2G2D PLA2G7 PLAC8 PLAC9 PLAT PLAU PLCB1 PLCE1 PLCG1 PLCH1 PLCL1 PLEC PLEK2 PLEKHA2 PLEKHA8 PLEKHG1 PLEKHJ1 PLEKHM2 PLIN1 PLPP1 PLPP2 PLPP3 PLS1 PLVAP PLXND1 PMAIP1 PMS1 PNP PNPLA7 POC1A PODXL POLD4 POLI POLR2B POLR2E POLR2J3 POLR2L POP1 POPDC3 POSTN PPARGC1A PPIP5K2 PPM1F PPP1R14A PPP1R14B PPP1R14D PPP1R15A PPP1R15B PPP1R1B PPP1R21 PPP1R26 PPP1R9A PPP1R9B PPP2R1A PPP2R3A PPP2R5C PPP3CA PRAC1 PRCP PRDM1 PRDM15 PRELID2 PREX1 PRICKLE4 PRKAA2 PRKCB PRKD3 PRKDC PRNP PROCR PROM2 PRP4K PRR12 PRR13 PRR15L PRR5L PRRG2 PRRT4 PRRX1 PRSS1 PRSS12 PRSS23 PRSS3 PRSS8 PRXL2A PSMA4 PSMB4 PSMD2 PSME2 PSPN PTAR1 PTBP2 PTBP3 PTGDR PTGDS PTGER2 PTGES PTGFR PTGS1 PTHLH PTK2 PTN PTP4A2 PTPN14 PTPN22 PTPRC PTPRCAP PTPRE PUS7L PYHIN1 QPCT QRICH2 R3HDM1 RAB12 RAB15 RAB25 RAB26 RAB27A RAB27B RAB30 RAB31 RAB39B RAB5C RABGAP1 RABGEF1 RABL6 RAI14 RALBP1 RALGAPA1 RALGAPA2 RAMP1 RANBP2 RANBP6 RAPGEF1 RAPGEF5 RAPGEFL1 RARRES2 RASA1 RASD2 RASGRF2 RASGRP3 RASL11B RASSF3 RAVER1 RAVER2 RB1CC1 RBM12 RBM12B RBM43 RBM47 RBM6 RBMS3 RBP1 RBP5 RBP7 RBPMS RC3H2 RCC2 RCOR1 RDX RECQL REG1A REG1B REG3A REG4 RELL1 REP15 REST RETNLB RFFL RGPD2 RGS4 RGS5 RHOB RHOBTB1 RHOBTB2 RHOF RHOH RHOJ RHOQ RILPL1 RIMOC1 RIOK3 RIPOR1 RMND1 RNASE1 RNASEK RND3 RNF113A RNF144A RNF186 RNF19A RNF213 RNF38 RNGTT RNMT RNPEPL1 ROBO1 ROCK2 ROMO1 RP1L1 RPL13A RPL15 RPL17 RPL21 RPL23A RPL28 RPL31 RPL36 RPL36A RPL37 RPL37A RPL39 RPL7 RPLP1 RPS11 RPS2 RPS24 RPS25 RPS27L RPS29 RPS4Y1 RPS6KA1 RPS6KA3 RRBP1 RREB1 RRM2 RSPH9 RSRP1 RTL6 RTN1 RYK S100A10 S100A11 S100A13 S100A14 S100A3 S100A6 S100A7 S100A8 S100A9 S100P S1PR1 SAA1 SAA2 SAFB2 SAMD1 SAMD13 SAMD14 SAMD9 SANBR SAP18 SATB1 SATB2 SBNO2 SBSN SCAF11 SCARA5 SCARF1 SCG2 SCHIP1 SCPEP1 SCX SDCBP2 SDF2L1 SDF4 SEC23A SEC24A SEC31A SEC61A1 SEC61B SEC61G SEC62 SEL1L SEL1L3 SELE SELENOP SELL SELP SEMA3A SEMA3F SEMA6B SEMA6D SENP6 SENP7 SERF2 SERINC2 SERPINA1 SERPINB5 SERPINB6 SERPINB9 SERPINE1 SERPINF1 SERPING1 SERPINI1 SERTAD1 SESN3 SESTD1 SETD5 SEZ6L2 SF3B1 SFN SGCD SGCE SGK1 SGPP1 SGPP2 SGSM3 SH2B3 SH2D4A SH3BGRL3 SH3BP2 SH3PXD2A SH3TC1 SHANK2 SHD SHISA2 SHMT1 SHROOM3 SIGLEC15 SIK2 SIPA1L2 SIRPB1 SIX1 SKA2 SKIL SLA SLAIN2 SLC12A2 SLC12A5 SLC16A7 SLC1A3 SLC20A1 SLC22A4 SLC23A2 SLC25A39 SLC25A4 SLC25A48 SLC26A2 SLC26A3 SLC26A6 SLC27A2 SLC29A1 SLC35B4 SLC35D1 SLC35E4 SLC38A5 SLC39A10 SLC39A14 SLC39A8 SLC44A1 SLC44A4 SLC4A11 SLC51B SLC6A14 SLC6A6 SLC6A8 SLC7A1 SLC8A1 SLCO2A1 SLFN11 SLPI SMARCA5 SMARCD1 SMC2 SMDT1 SMG1 SMG7 SMIM22 SMIM24 SMOC1 SMURF2 SNAI1 SNORC SNX10 SNX24 SOAT2 SOCS3 SOCS5 SOCS6 SOD2 SOD3 SON SORCS2 SOS1 SOS2 SOX18 SOX4 SOX9 SP140 SPAG5 SPATA12 SPATA18 SPATA2 SPC25 SPCS2 SPCS3 SPDYE2 SPECC1 SPEN SPHK1 SPI1 SPINK1 SPINK4 SPINK5 SPINT1 SPINT2 SPMIP10 SPP1 SPRED1 SPRY1 SPTAN1 SPTBN4 SPTLC3 SPTY2D1 SQLE SRCAP SREBF1 SRGN SRPX SRSF6 SRSF7 SS18L1 SSR1 SSR4 ST14 ST3GAL5 ST6GAL1 ST6GALNAC1 STAB1 STAC2 STAG2 STAM2 STARD10 STAT2 STAU1 STC1 STEAP1 STEAP2 STEAP3 STK17B STK32A STK33 STK38 STMN1 STMN2 STRBP STRN3 STX2 STX6 SUB1 SULF1 SULF2 SUPT5H SV2A SVIL SYBU SYCE1 SYK SYN1 SYNE1 SYNE2 SYNJ2 SYNRG TACC2 TACC3 TAF10 TAF13 TAGLN TAMALIN TANC2 TANGO6 TAOK1 TAOK2 TAPBP TARS3 TASOR TASOR2 TBC1D10B TBC1D2B TBC1D7 TBCB TBCEL TBX15 TCEA1 TCF12 TCF21 TCF4 TCIM TDO2 TDRD7 TDRP TECPR2 TENM4 TEP1 TERF2 TES TET1 TFAP2C TFF1 TFF3 TFPI TFPI2 TFRC TGFB2 TGM2 THADA THAP9 THBS2 THOC1 THRAP3 THSD7A THY1 TIA1 TIGD5 TIMELESS TIMM8B TIMP1 TIMP3 TJP3 TLN1 TLR7 TM4SF1 TM4SF5 TM6SF1 TM9SF3 TMC8 TMED10 TMED9 TMEM100 TMEM116 TMEM125 TMEM132A TMEM158 TMEM163 TMEM164 TMEM171 TMEM176A TMEM176B TMEM179B TMEM200C TMEM238 TMEM258 TMEM45B TMEM54 TMEM92 TMEM98 TMOD1 TMPRSS2 TMPRSS4 TMSB15A TMSB4X TMT1B TMTC3 TNC TNF TNFAIP1 TNFAIP3 TNFAIP8 TNFRSF11B TNFRSF12A TNFRSF1B TNFRSF25 TNFSF11 TNFSF13B TNFSF9 TNIP3 TNK2 TNKS TNS3 TNXB TOMM5 TOR1AIP2 TOX TP53I3 TP53TG3D TPM1 TPM2 TPM4 TPSAB1 TPSD1 TPSG1 TPT1 TPX2 TRA2A TRAM1 TRAM2 TRAPPC10 TREM1 TRIAP1 TRIM14 TRIM23 TRIM24 TRIM31 TRIM38 TRIM6 TRIM61 TRIM66 TRIO TRIP11 TRIP12 TRIR TRPA1 TRPC6 TRPM6 TSC22D3 TSHZ2 TSPAN1 TSPAN18 TSPAN4 TSPAN7 TSPAN8 TSTD1 TTC13 TTC21B TTC3 TTC9C TTL TTLL9 TTPAL TTYH3 TUBA4A TUG1 TULP4 TUNAR TUT4 TUT7 TXNDC17 TXNDC5 TXNIP TXNRD1 TYMS TYROBP U2SURP UACA UBAP2 UBE2K UBE2O UBE2V1 UBE3A UBL5 UBR3 UBR4 UBXN1 UBXN4 UCK2 UCP2 UFL1 UFM1 UGGT1 UHRF2 UQCC2 UQCR10 UQCRB UQCRQ URAD USF3 USH1C USO1 USP18 USP34 USP42 USP46 USP47 USP53 USP7 USP9X UTRN UTS2B UVSSA VAMP5 VAMP8 VANGL1 VASH1 VAV1 VCP VCPIP1 VEGFC VKORC1 VMO1 VMP1 VPS13A VPS13B VPS13C VPS13D VPS52 VSIG10 VSIG2 VSIR VWA1 VWA7 VWF WASHC2C WBP2NL WDFY3 WDR1 WDR35 WDR37 WDR55 WDR73 WFDC1 WFDC2 WIPF1 WNK1 WNT2 WNT3 WNT4 WNT5A XAF1 XBP1 XIRP1 XKR9 XPO1 XRCC3 XRN1 XYLT2 YAP1 YBX1 YBX2 YEATS2 YPEL2 YWHAE YWHAZ ZBED6 ZBTB33 ZBTB38 ZBTB46 ZC3H11A ZC3H12C ZC3H12D ZCCHC2 ZDHHC13 ZDHHC17 ZDHHC2 ZDHHC20 ZDHHC23 ZEB1 ZEB2 ZFAND2A ZFHX3 ZFP30 ZFP36 ZFP36L1 ZFP36L2 ZFPM1 ZFYVE16 ZG16 ZG16B ZKSCAN1 ZKSCAN3 ZMAT1 ZMIZ2 ZMYM2 ZMYND15 ZMYND19 ZNF10 ZNF165 ZNF169 ZNF214 ZNF217 ZNF235 ZNF254 ZNF292 ZNF358 ZNF407 ZNF423 ZNF441 ZNF449 ZNF460 ZNF467 ZNF503 ZNF518B ZNF544 ZNF571 ZNF581 ZNF585A ZNF586 ZNF587B ZNF638 ZNF660 ZNF770 ZNF813 ZNRF2 ZNRF3 ZSWIM6
Column: 44320_2025_169_MOESM6_ESM.xlsx-Stromal_colon_signatures-Gene

Paper: PMC12864814 (part 2 of 2)
